Paper: PMC6936787
Source: Rummagene, which extracts columns of genes from supplementary tables. Genes are given as human symbols even where the study used another organism, and not in the table's order.

Column: pone.0218360.s002.docx-0-Gene_name
Caption: analysis (95°C 5 s; 65°C 60 s; 97°C continuously). Primers tested are listed in **S2 Table**  Primers used in qPCR analysis.(DOCX)  Click here for additional data file
Genes (5): AQP8, CAT, GAPDH, GSTA3, SOD1
